Paper: PMC8450692
Source: Rummagene, which extracts columns of genes from supplementary tables. Genes are given as human symbols even where the study used another organism, and not in the table's order.

Column: 40545_2021_Article_367.nxml--Unnamed_0
Caption: Table **2**  Community pharmacists responses to influenza vaccine knowledge items#Domain 1: General knowledge about vaccinesK1K2K3K4K5Domain 2: Specific Knowledge about influenza vaccineK6K7K8K9K10K11K12K13Domain 3: Side effects of the vaccinesK14K15K16K17K18K19K20Domain 4: Precautions and contraindicationsK21K22Domain 5: People at risk of influenza vaccinationK23K24K25K26
Genes (18): KRT4, KRT16, KRT1, KRT5, KRT23, KRT20, KRT3, KRT25, KRT19, KRT18, KRT14, KRT10, KRT7, KRT17, KRT24, KRT9, KRT15, KRT26
